Paper: PMC11832517
Gene lists read by software from the paper's tables and supplementary files (Rummagene). Names were converted to human gene symbols, whatever the organism studied; row order is not kept.

Column: Table1.xlsx-Sheet1-Alkaliptosis
Genes (5): CA9 CHUK IKBKB IKBKG RELA

Column: Table1.xlsx-Sheet1-Apoptosis
Genes (823): AAAS AATF ABL1 ACAA2 ACKR3 ACVR1 ACVR1B ADCY10 ADD1 ADORA1 ADORA2A AEN AGT AGTR2 AIFM1 AIFM3 AKT1 ANKH ANXA1 ANXA6 ANXA7 AP5Z1 APAF1 APH1B APP APPL1 AR ARHGEF2 ARL6IP5 ARMC10 ARRB2 ASAH2 ATAD5 ATF2 ATF3 ATF4 ATM ATP1A1 ATP2A1 ATP2A3 ATP5F1B ATP5IF1 ATP5MG AURKA AVP AVPR1A BAD BAG3 BAG5 BAG6 BAK1 BAX BBC3 BCAP31 BCAT2 BCL10 BCL2 BCL2A1 BCL2L1 BCL2L10 BCL2L11 BCL2L12 BCL2L14 BCL2L2 BCL3 BCLAF1 BDKRB2 BDNF BECN1 BEX3 BGN BID BIK BIRC2 BIRC3 BIRC5 BIRC6 BLOC1S2 BMF BMI1 BMP2 BMP4 BMP5 BMPR1B BNIP3 BNIP3L BOK BRCA1 BRCA2 BRSK2 BTG2 BTG3 BTK C8orf44-SGK3 CAAP1 CASP1 CASP10 CASP12 CASP2 CASP3 CASP4 CASP5 CASP6 CASP7 CASP8 CASP8AP2 CASP9 CAV1 CCAR2 CCK CCNA1 CCND1 CCND2 CCT5 CD14 CD2 CD24 CD27 CD28 CD38 CD3E CD44 CD48 CD5 CD69 CD7 CD70 CD74 CDC25B CDIP1 CDK2 CDKN1A CDKN1B CDKN2A CDKN2D CEBPB CEBPZ CFLAR CHAC1 CHCHD10 CHEK2 CHMP7 CHUK CIB1 CIDEB CLU COA8 COL2A1 COX4I1 CRADD CREB3 CREB3L1 CREBBP CRH CRIP1 CSF2 CSNK2A1 CSNK2A2 CTH CTNNA1 CTNNB1 CTSC CTSH CTSK CTSL CTSS CTSV CTTN CUL1 CUL2 CUL3 CUL4A CUL5 CX3CL1 CX3CR1 CXCL12 CYCS CYFIP2 CYLD CYP1B1 CYSLTR1 CYTH2 DAB2IP DAP DAP3 DAPK1 DAPK2 DAPK3 DAPL1 DAXX DBH DCC DCN DDHD2 DDIAS DDIT3 DDIT4 DDX3X DDX47 DDX5 DEDD DEDD2 DELE1 DENND1A DEPTOR DFFA DFFB DIABLO DIDO1 DNAJA1 DNAJC10 DNAJC3 DNM1L DPF2 DPYD DYRK2 E2F1 E2F2 EBP EDA2R EEF1A1 EEF1E1 EGR3 EIF2AK3 EIF3F EIF5A ELL3 ELOVL1 EMP1 ENO1 ENO2 EP300 EPHA2 EPO ERBB2 ERBB3 ERCC2 ERCC6 EREG ERN1 ERN2 ERO1A ERP29 ETF1 EYA1 EYA2 EYA3 EYA4 F2 F2R FADD FAF1 FAIM FAIM2 FAM162A FAS FASLG FASTK FBH1 FBXO7 FBXW7 FCGR2B FDXR FEM1B FES FEZ1 FGA FGB FGF10 FGFR1 FGFR3 FGG FHIT FIGNL1 FIS1 FLCN FNIP2 FSTL1 FUS FXN FYN FZD1 FZD9 G0S2 GABARAP GADD45A GADD45B GAPDH GATA1 GATA4 GCH1 GCLC GCLM GDNF GFRAL GGCT GHITM GNA15 GNAI2 GNAI3 GNAS GPER1 GPI GPX1 GPX3 GPX4 GRINA GSDME GSK3A GSK3B GSKIP GSN GSR GSTM1 GSTP1 GUCY2D GZMB H1-0 HADHA HCCS HDAC1 HELLS HERPUD1 HGF HIC1 HIF1A HINT1 HIP1 HIP1R HIPK1 HIPK2 HLA-A HMGB2 HMGN1 HMOX1 HNRNPK HRAS HRK HSPA1A HSPA1B HSPA8 HSPB1 HTRA2 HTT HYAL2 HYOU1 ICAM1 IER3 IFI16 IFI27 IFI27L1 IFI27L2 IFI6 IFITM3 IFNB1 IFNG IFNGR1 IGF1 IGF1R IGF2 IGF2R IGFBP6 IKBKB IKBKE IKBKG IL10 IL12A IL18 IL19 IL1A IL1B IL2 IL20RA IL32 IL33 IL4 IL6 IL6R IL7 INCA1 ING2 ING5 INHBA INHBB INS IRF1 IRF2 IRF3 IRF4 IRF5 IRF6 IRF7 ISG20 ITGA6 ITGAM ITGAV ITM2C ITPR1 ITPRIP IVNS1ABP JAK2 JMY JUN KCNQ3 KDM1A KITLG KRT18 KRT8 LCK LEF1 LGALS12 LGALS3 LMNA LRRK2 LTA LTB LTBR LUM LY96 MADD MAEL MAGEA3 MAGED1 MAL MAP2K4 MAP2K5 MAP3K1 MAP3K5 MAPK10 MAPK7 MAPK8 MAPK8IP1 MAPK8IP2 MAPK9 MARCHF7 MARK2 MATK MAZ MCL1 MDM2 MEIS3 MELK METAP1 METTL21C MFAP1 MFF MGMT MIF MKNK2 MLH1 MLLT11 MMP2 MMP9 MNT MOAP1 MPV17L MSH2 MSH6 MSX1 MTCH1 MTCH2 MTO1 MUC1 MUL1 MX1 MYBBP1A MYC NACC2 NANOS3 NBN NCK1 NCK2 NDUFA13 NDUFS3 NEDD9 NEFH NF1 NFATC4 NFE2L2 NFKB1 NFKBIA NFKBIB NFKBIE NFKBIZ NGF NGFR NHERF1 NINL NKX3-1 NLE1 NME5 NMT1 NOC2L NOG NOL3 NONO NOS3 NOX1 NR4A2 NRP1 NUP205 NUPR1 OPA1 OXA1L P2RX4 P2RX7 P4HB PAK1 PAK2 PAK5 PARK7 PARL PARP1 PARP2 PAWR PCGF2 PDCD10 PDCD4 PDCD5 PDCD6 PDE3A PDGFRB PDIA3 PDK1 PDK2 PDPK1 PDX1 PEA15 PELI3 PERP PF4 PFKP PHIP PHLDA3 PIAS4 PIDD1 PIH1D1 PIK3CB PIK3R1 PINK1 PLAGL2 PLAT PLAUR PLCB2 PLEKHF1 PLPPR4 PLSCR3 PMAIP1 PML POLB POU4F1 POU4F2 PPARD PPIA PPIF PPM1F PPP1CA PPP1R13B PPP1R15A PPP2R1A PPP2R1B PPP2R5B PPP3CC PPP3R1 PPT1 PRDX2 PRELID1 PRF1 PRKCA PRKCD PRKDC PRKN PRKRA PRODH PSEN1 PSEN2 PSMD10 PSME3 PSTPIP1 PTEN PTGIS PTGS2 PTH PTK2 PTPMT1 PTPN1 PTPN2 PTPRC PTTG1IP PYCARD PYCR1 QARS1 QPRT QRICH1 RAC2 RACK1 RAD9A RAF1 RALB RARA RB1 RB1CC1 RBCK1 RELA RET RETSAT RFFL RHOA RHOB RHOH RHOT1 RHOT2 RIPK1 RIPK3 RIT1 RNASEL RNF183 RNF186 RNF34 RNF41 ROCK1 RPL10A RPL11 RPL26 RPLP0 RPS27L RPS3 RPS6KB1 RPS7 RRM2B RRN3 RRP8 RTKN2 RTL10 RTN3 S100A8 S100A9 SAMSN1 SAT1 SATB1 SC5D SCAF11 SCAMP3 SCCPDH SCG2 SCN2A SCRT2 SDHC SELENOK SELENOS SENP1 SEPTIN4 SERINC3 SERPINE1 SFN SFPQ SFRP1 SFRP2 SGK3 SGMS1 SGPL1 SGPP1 SH3RF1 SHH SHISA5 SIAH1 SIAH2 SIRT1 SIVA1 SKIL SLC20A1 SLC25A3 SLC25A31 SLC25A4 SLC25A5 SLC25A6 SLC35F6 SLFN12 SMAD3 SMAD7 SNAI1 SNAI2 SNW1 SOD1 SOD2 SORT1 SP100 SPI1 SPN SPTAN1 SQSTM1 SRC SRPX SSTR3 STK11 STK24 STK25 STK3 STK4 STRADB STX4 STYXL1 SYMPK SYVN1 TAF9 TAF9B TALDO1 TAP1 TBC1D10C TCF7L2 TERT TFDP2 TFPT TGFB1 TGFB2 TGFBR1 TGFBR3 THBS1 TICAM1 TICAM2 TIFAB TIMM17A TIMM50 TIMP1 TIMP2 TIMP3 TLR3 TLR4 TLR6 TM2D1 TMBIM1 TMBIM6 TMC8 TMEM102 TMEM106C TMEM109 TMEM117 TMEM14A TMEM161A TMEM238L TMEM35B TNF TNFAIP3 TNFRSF10A TNFRSF10B TNFRSF10C TNFRSF12A TNFRSF1A TNFRSF1B TNFRSF21 TNFRSF25 TNFSF10 TNFSF12 TOMM20 TOP2A TOPORS TP53 TP53BP2 TP63 TP73 TPD52L1 TPT1 TRADD TRAF1 TRAF2 TRAF3 TRAF3IP3 TRAF7 TRAP1 TREM2 TRIAP1 TRIB3 TRIM32 TRIM39 TSPO TXNDC12 TXNIP TYROBP UACA UBB UBE2K UBE2R2 UBE4B UBQLN1 UBXN4 UMOD UNC5B URI1 USP15 USP28 USP47 VCF1 VDAC1 VDAC2 VHL VNN1 WDR35 WEE1 WFS1 WNT1 WNT16 WNT4 WNT5A WWOX XBP1 XIAP XPO1 YAP1 YBX3 YWHAB YWHAE YWHAG YWHAH YWHAQ YWHAZ ZC3HC1 ZDHHC3 ZMYND11 ZNF205 ZNF385A ZNF385B ZNF622 ZSWIM2

Column: Table1.xlsx-Sheet1-Autophagy
Genes (550): ABL1 ABL2 ACER2 ADCY10 ADRA1A ADRB2 AKT1 AKT1S1 AMBRA1 ARL13B ARSA ATF6 ATG10 ATG101 ATG12 ATG13 ATG14 ATG16L1 ATG2A ATG2B ATG3 ATG4A ATG4B ATG4C ATG4D ATG5 ATG7 ATG9A ATG9B ATIC ATM ATP13A2 ATP6V0A1 ATP6V0A2 ATP6V0B ATP6V0C ATP6V0D1 ATP6V0D2 ATP6V0E1 ATP6V0E2 ATP6V1A ATP6V1B1 ATP6V1B2 ATP6V1C1 ATP6V1C2 ATP6V1D ATP6V1E1 ATP6V1E2 ATP6V1G1 ATP6V1G2 ATP6V1H AUP1 BAD BAG1 BAG3 BAK1 BAX BCL2 BCL2L11 BECN1 BECN2 BID BMF BNIP3 BNIP3L BOK C9orf72 CALCOCO2 CAMKK2 CAPN1 CAPNS1 CASP1 CASP3 CCNY CDC37 CDK16 CDK5 CDK5R1 CDKN2A CERS1 CETN1 CFLAR CFTR CHMP2A CHMP2B CHMP3 CHMP4A CHMP4B CHMP4C CHMP6 CHMP7 CISD1 CISD2 CLEC16A CLN3 CLU CPTP CRYBA1 CSNK2A1 CSNK2A2 CSNK2B CTSA CTTN DAP DAPK1 DAPK2 DAPK3 DAPL1 DCAF12 DCN DDIT3 DDRGK1 DEPDC5 DEPP1 DEPTOR DHRSX DIRAS3 DLC1 DNAJB1 DNM1L DRAM1 DRAM2 DYNC1H1 DYNC1I1 DYNC1I2 DYNC1LI1 DYNC1LI2 DYNLL1 DYNLL2 EEF1A1 EEF1A2 EEF2K EGFR EHMT2 EIF2AK4 EIF2S1 EIF4E EIF4EBP1 EIF4G1 EIF4G2 EIF4G3 ELAPOR1 ENDOG EP300 EPAS1 EPM2A ERBB2 ERCC4 ERFE ERN1 EXOC1 EXOC4 EXOC7 EXOC8 FBXL2 FBXO7 FBXW7 FEZ1 FEZ2 FKBP8 FLCN FOXK1 FOXK2 FOXO1 FOXO3 FTH1 FTL FUNDC1 FYCO1 FZD5 GABARAP GABARAPL1 GABARAPL2 GAPDH GATA4 GBA1 GFAP GNAI3 GOLGA2 GPR137 GPR137B GPSM1 GSK3A GSK3B HAX1 HBB HDAC1 HDAC6 HERC1 HGF HIF1A HMGB1 HMOX1 HSF1 HSP90AA1 HSP90AB1 HSPA8 HSPB1 HSPB8 HTR2B HTRA2 HTT HUWE1 IFI16 IFNA1 IFNA10 IFNA13 IFNA14 IFNA16 IFNA17 IFNA2 IFNA21 IFNA4 IFNA5 IFNA6 IFNA7 IFNA8 IFNB1 IFNG IFT88 IKBKG IL10 IL10RA IL24 IL4 INS IRGM ITGB4 ITPR1 KAT5 KAT8 KDM4A KDR KEAP1 KIF25 KLHL22 KLHL3 LACRT LAMP1 LAMP2 LAMP3 LAMTOR1 LAMTOR2 LAMTOR3 LAMTOR4 LAMTOR5 LARP1 LEP LEPR LGALS8 LRRK2 LRSAM1 LZTS1 MAGEA3 MAGEA6 MAP1LC3A MAP1LC3B MAP1LC3C MAP3K7 MAPK15 MAPK3 MAPK8 MAPT MCL1 MEFV MET MFN1 MFN2 MFSD8 MID2 MLST8 MOAP1 MT3 MTCL1 MTCL2 MTCL3 MTDH MTERF3 MTM1 MTMR14 MTMR3 MTMR4 MTMR8 MTMR9 MTOR MVB12A MVB12B NAMPT NBR1 NCOA4 NEDD4 NLRP6 NOD1 NOD2 NPC1 NPRL2 NPRL3 NRBP2 NUPR1 OPTN ORMDL3 OSBPL7 PAFAH1B2 PARK7 PARL PCNT PEX5 PGAM5 PHB2 PHF23 PIK3C2A PIK3C3 PIK3CA PIK3CB PIK3R2 PIK3R4 PIM2 PINK1 PIP4K2A PIP4K2B PIP4K2C PJVK PLEKHF1 PLIN2 PLIN3 PLK2 PLK3 POLDIP2 PRKAA1 PRKAA2 PRKAB1 PRKAB2 PRKACA PRKAG1 PRKAG2 PRKAG3 PRKD1 PRKN PSAP PTPN22 PYCARD QSOX1 RAB39B RAB3GAP1 RAB3GAP2 RAB7A RAB8A RACK1 RALB RASIP1 RB1 RB1CC1 RETREG1 RETREG3 RFPL1 RFPL2 RFPL3 RFPL4A RFPL4AL1 RHEB RIPK2 RMC1 RNASE1 RNF152 RNF31 RNF41 RNF5 ROCK1 RPS27A RPTOR RRAGA RRAGB RRAGC RRAGD RUBCN RUFY4 SCFD1 SCOC SEC22B SESN1 SESN2 SESN3 SETD2 SH3BP4 SH3GLB1 SIRT1 SIRT2 SLC25A4 SLC25A5 SLC35D3 SLC38A9 SLC7A5 SMCR8 SMG1 SNCA SNRNP70 SNX18 SNX30 SNX32 SNX4 SNX5 SNX6 SNX7 SPTLC1 SPTLC2 SQSTM1 SRC SREBF1 SREBF2 STAT3 STBD1 STING1 STK11 STK38L STUB1 SUPT5H SVIP SYNPO2 TAB2 TAB3 TBC1D14 TBC1D25 TBK1 TECPR1 TEX264 TFEB TICAM1 TIGAR TLK2 TLR9 TMEM150A TMEM150B TMEM150C TMEM39A TMEM39B TMEM59 TMEM74 TNFSF10 TOM1 TOMM20 TOMM22 TOMM40 TOMM5 TOMM6 TOMM7 TOMM70 TP53 TP53INP1 TP53INP2 TP63 TPCN1 TPCN2 TREM2 TRIB3 TRIM13 TRIM14 TRIM21 TRIM22 TRIM23 TRIM27 TRIM32 TRIM34 TRIM38 TRIM5 TRIM58 TRIM6 TRIM65 TRIM68 TRIM8 TRIML1 TRIML2 TSC1 TSC2 TSG101 TSPO TUBA1A TUBA1B TUBA1C TUBA3C TUBA3D TUBA3E TUBA4A TUBA4B TUBA8 TUBAL3 TUBB1 TUBB2A TUBB2B TUBB3 TUBB4A TUBB4B TUBB6 TUBB8 TUBB8B UBA5 UBA52 UBAP1 UBB UBC UBE2N UBE2V1 UBQLN1 UBQLN2 UBQLN4 UCHL1 UFC1 UFL1 UFM1 ULK1 ULK2 ULK3 USP10 USP13 USP20 USP30 USP33 USP36 UVRAG VCP VDAC1 VHL VIM VMP1 VPS13C VPS13D VPS26A VPS26B VPS28 VPS29 VPS35 VPS37A VPS37B VPS37C VPS37D WAC WASHC1 WDFY3 WDR24 WDR41 WDR45 WDR45B WDR6 WDR81 WIPI1 WIPI2 WNK1 ZC3H12A ZFYVE1 ZKSCAN3 ZMPSTE24

Column: Table1.xlsx-Sheet1-Cuproptosis
Genes (72): ADK AFG3L2 AHR ANKRD52 ANXA5 ARID1A ATP7A ATP7B BRPF1 C6orf136 CAPRIN1 CCDC24 CCNT1 CD274 CDKN2A COQ7 CXCL2 DBT DLAT DLD DLST DTX1 EGLN1 EML1 EMP1 FDX1 GCSH GLS HAUS5 HOXC10 HSD11B1 HSPD1 IP6K2 KDM4B KNOP1 LIAS LIPT1 LIPT2 MBTPS1 MCUR1 MORF4L2 MPC1 MTF1 MYL5 NFE2L2 NLRP3 OSTM1 OXA1L PDHA1 PDHB PDHX PIR RCAN3 REXO2 RGL3 RPL3 SCAP SERPINE1 SFI1 SGPP1 SH2B2 SLC27A5 SLC31A1 SLFN11 SNRNP70 SNX3 SOX2 SUGP1 THAP7 TRIM45 UBTF YEATS2

Column: Table1.xlsx-Sheet1-Entotic_cell_death
Genes (35): AR ATG5 ATG7 AURKA BECN1 CDC42 CDH1 CTNNA1 CTTN CXCL8 CYBB DIAPH1 EZR FOXO1 GZMB KIF2C LAMP1 LPAR2 MAP1LC3A MCOLN1 MRTFA MTOR MTUS2 MYH14 PCK2 PIKFYVE PTK2 RHOA RND3 RNF146 ROCK1 RUBCN TNFSF10 TP53 UVRAG

Column: Table1.xlsx-Sheet1-Ferroptosis
Genes (586): AADAC ABCC1 ABCC5 ABHD12 ACADSB ACO1 ACSF2 ACSL1 ACSL3 ACSL4 ACVR1B ADAM23 ADIPOR1 AEBP1 AEBP2 AGPAT3 AGPS AHCY AIFM2 AKR1C1 AKR1C2 AKR1C3 AKT1S1 ALB ALG3 ALKBH5 ALOX12 ALOX12B ALOX15 ALOX15B ALOX5 ALOXE3 AMN ANGPTL4 ANGPTL7 ANO1 ANO6 AOC1 APELA APOC1 APOE AR ARF6 ARMC5 ARPC1A ARRDC3 ASAP2 ASNS ATF2 ATF3 ATF4 ATF6 ATG5 ATG7 ATM ATP5MC3 ATP6V1G2 AURKA AXL BACH1 BAP1 BCAT2 BECN1 BEX1 BMAL1 BMP4 BNC1 BNIP3 BRD2 BRD3 BRD4 BRD7 BRDT BRPF1 C19orf12 C8orf76 CA9 CAMKK2 CAPG CAPRIN2 CARS1 CAV1 CBR1 CBS CCDC6 CCT3 CD38 CD44 CD82 CDC25A CDC27 CDCA3 CDH1 CDKN1A CDKN2A CDO1 CEBPG CEMIP CERK CGAS CHAC1 CHMP5 CHMP6 CHP1 CIRBP CISD1 CISD2 CISD3 CLTRN CNR1 COMMD10 COPZ1 COX7A1 CP CPEB1 CPLX2 CREB1 CREB3 CREB5 CS CTNNB1 CTSB CUL9 CX3CL1 CYB5R1 CYBB CYGB CYP4F8 DCAF7 DDIT3 DDIT4 DDR2 DECR1 DHODH DKK1 DLD DNAJB6 DPP4 DRD4 DRD5 DUOX1 DUOX2 DUSP1 ECH1 EGFR EGLN2 EHMT2 EIF2AK4 EIF2S1 EIF4E ELAVL1 ELK1 ELOVL5 EMC2 EMP1 ENO1 ERN1 ESR1 ETHE1 ETV4 EZH2 FABP4 FADS1 FADS2 FAF1 FANCD2 FAR1 FBLN1 FBXO31 FBXW7 FDFT1 FGFR4 FH FNDC5 FSCN1 FTH1 FTL FTMT FTO FUNDC2 FURIN FXN FXR1 FZD7 G3BP1 G6PD GABARAPL1 GABPB1 GALNT14 GCH1 GCLC GDF15 GGT1 GJA1 GLRX5 GLS GLS2 GOT1 GPAT4 GPT2 GPX2 GPX4 GPX7 GRIA3 GSK3B GSTM1 GSTZ1 HBA1 HCAR1 HDDC3 HDLBP HELLS HERPUD1 HIC1 HIF1A HLF HMGB1 HMGCL HMGCR HMOX1 HNF4A HNRNPD HNRNPL HPCAL1 HPX HRAS HRH1 HSD17B11 HSF1 HSPA5 HSPA8 HSPB1 ICA1 IDH1 IDH2 IDO1 IFNA1 IFNA10 IFNA13 IFNA14 IFNA16 IFNA17 IFNA2 IFNA21 IFNA4 IFNA5 IFNA6 IFNA7 IFNA8 IFNG IGF2BP3 IL1B IL6 INTS2 IREB2 ISCA2 ISCU ITGB3 JDP2 JUN JUND JUP KAT6B KDM1A KDM3B KDM4A KDM5A KDM5C KDM6B KEAP1 KIF20A KLF2 KLHDC3 KLHL24 KRAS LAMP2 LAMTOR5 LCE2C LCN2 LIFR LIG3 LONP1 LPCAT3 LRP8 LRRK2 LTBP2 LURAP1L LYRM1 MAFG MAP3K5 MAPK1 MAPK14 MAPK3 MAPK8 MAPKAP1 MARCHF6 MAZ MCF2L MCU MDM2 MDM4 ME1 MEF2C MEN1 METTL14 METTL16 METTL3 MGST1 MIB1 MICU1 MIOX MITD1 MITF MLLT1 MLST8 MMD MMP13 MPC1 MPO MT1G MT3 MTCH1 MTDH MTF1 MTHFR MTOR MTTP MUC1 MXRA8 MYB MYC MYCN NAT10 NCF2 NCOA3 NCOA4 NDRG1 NEDD4 NEDD4L NF2 NFE2L1 NFE2L2 NFS1 NGB NKAP NNMT NOD1 NOS2 NOTCH3 NOX1 NOX3 NOX4 NOX5 NQO1 NR1H4 NR4A1 NR5A2 NRAS NSUN5 NTN1 NTRK2 NUAK2 NUP62 NUPR1 OSBPL9 OTUB1 OXSR1 P4HB PANX1 PANX2 PAQR3 PARK7 PARP1 PARP10 PARP11 PARP12 PARP14 PARP15 PARP16 PARP2 PARP3 PARP4 PARP6 PARP8 PARP9 PCBP1 PCBP2 PCDH7 PCK2 PCSK9 PDGFRA PDIA2 PDK4 PDSS2 PEBP1 PEDS1 PER1 PEX10 PEX12 PEX14 PEX2 PEX3 PEX6 PGD PHF21A PHGDH PHKG2 PIEZO1 PIK3CA PIM1 PIR PKM PLA2G6 PLIN2 PLIN4 PLTP PML POM121L12 POR PPARA PPARD PRDX1 PRDX2 PRDX4 PRDX6 PRKAA1 PRKAA2 PRKCA PRKCB PROM2 PRR5 PSAT1 PSEN1 PSEN2 PSTK PTEN PTGS2 PTPMT1 PTPN18 PTPN6 PYCR1 QSOX1 RARRES2 RB1 RB1CC1 RBM24 RBMS1 RGS4 RICTOR RIPK1 RND1 RNF113A RPL8 RPTOR RRM1 RRM2 SAT1 SCARA5 SCD SDHA SDHB SDHC SDHD SEC24B SELENOS SENP1 SESN2 SETD1B SHARPIN SIAH2 SIRT1 SIRT3 SIRT6 SLC11A2 SLC16A1 SLC1A4 SLC1A5 SLC25A11 SLC25A28 SLC25A37 SLC2A1 SLC2A12 SLC2A14 SLC2A3 SLC2A6 SLC2A8 SLC38A1 SLC39A14 SLC39A7 SLC3A2 SLC40A1 SLC47A1 SLC6A14 SLC7A11 SLC7A5 SMAD7 SMG9 SMPD1 SNCA SND1 SOCS1 SOCS2 SOX15 SOX2 SP1 SQOR SQSTM1 SRC SREBF1 SREBF2 SRSF1 SRSF9 SRXN1 SSBP1 STAT3 STAT6 STC1 STEAP3 STING1 STK11 STMN1 SUFU SUV39H1 TAFAZZIN TBX1 TCF4 TF TFAM TFAP2A TFAP2C TFRC TGFB1 TGFB2 TGFBR1 TIGAR TIMM9 TLR4 TMBIM4 TMSB4X TMSB4Y TNF TNFAIP3 TOR2A TP53 TP63 TRIB2 TRIB3 TRIM26 TRIM46 TRIM59 TRIM7 TRPM2 TRPM7 TRPV1 TSC1 TSC22D3 TSLIG3A TTPA TUBE1 TUG1 TXNIP TXNRD1 TYRO3 UBC UFL1 USF2 USP11 USP14 USP35 VAMP2 VCP VDAC2 VEGFA VLDLR WWTR1 XBP1 YAP1 YTHDC2 YWHAE YY1AP1 YY2 ZEB1 ZFP36 ZFP69B ZNF419 ZSCAN25

Column: Table1.xlsx-Sheet1-Immunogenic_cell_death
Genes (33): ATG5 BAX CALR CASP1 CASP8 CD8A CD8B CXCR3 EIF2AK3 ENTPD1 FOXP3 HMGB1 HSP90AA1 IFNA1 IFNB1 IFNG IFNGR1 IL10 IL17A IL17RA IL1B IL1R1 IL6 LY96 MYD88 NLRP3 NT5E P2RX7 PDIA3 PIK3CA PRF1 TLR4 TNF

Column: Table1.xlsx-Sheet1-Lysosome-dependent_cell_death
Genes (219): ABCA2 ABCB9 ACP2 ACP5 ADGRE2 AGA AP1B1 AP1G1 AP1M1 AP1M2 AP1S1 AP1S2 AP1S3 AP3B1 AP3B2 AP3D1 AP3M1 AP3M2 AP3S1 AP3S2 AP4B1 AP4E1 AP4M1 AP4S1 ARF1 ARL8B ARSA ARSB ARSG ASAH1 ATP10B ATP13A2 ATP6AP1 ATP6V0A1 ATP6V0A2 ATP6V0A4 ATP6V0B ATP6V0C ATP6V0D1 ATP6V0D2 ATP6V1H BLK BLOC1S1 BLOC1S2 BORCS5 BORCS6 BTK CBL CD164 CD300A CD63 CD68 CD84 CHGA CLN3 CLN5 CLNK CLTA CLTB CLTC CLTCL1 CLU CPLX2 CTNS CTSA CTSB CTSC CTSD CTSE CTSF CTSG CTSH CTSK CTSL CTSO CTSS CTSV CTSW CTSZ DEF8 DNASE2 DNASE2B ENTPD4 FER FERRY3 FES FGR FLCN FOXF1 FTH1 FTL FUCA1 GAA GAB2 GALC GALNS GATA2 GBA1 GCC2 GGA1 GGA2 GGA3 GLA GLB1 GM2A GNPTAB GNPTG GNS GUSB HDAC6 HEXA HEXB HGS HGSNAT HMOX1 HPS6 HSPA8 HYAL1 IDS IDUA IGF2R IL13 IL13RA2 IL4 IL4R KIF1B KIT KXD1 LAMP1 LAMP2 LAMP3 LAMTOR1 LAPTM4A LAPTM4B LAPTM5 LAT LAT2 LGALS9 LGMN LIPA LRRK2 LYN M6PR MAN2B1 MANBA MAP1LC3A MAP6 MCOLN1 MFSD8 MILR1 MRGPRX2 MT3 MYH9 NAGA NAGLU NAGPA NAPSA NCOA4 NDEL1 NEDD4 NEU1 NPC1 NPC2 NR4A3 PDPK1 PIK3C3 PIK3CD PIK3CG PIP4K2A PIP4K2B PIP4P1 PLA2G15 PLA2G3 PLEKHM1 PLEKHM2 PPT1 PPT2 PSAP PSAPL1 PTGDR PTGDS RAB34 RAB3A RAB7A RAC2 RUBCNL S100A13 SCARB2 SGSH SLC11A1 SLC11A2 SLC17A5 SMPD1 SNAP23 SNAPIN SNX16 SNX4 SORL1 SORT1 SPAG9 SPHK2 SQSTM1 STXBP1 STXBP2 SUMF1 SYK SYTL4 TCIRG1 TFEB TMEM106B TPP1 TSLIG3A UNC13D VAMP7 VAMP8 VPS33A VPS33B VPS4A ZFYVE16

Column: Table1.xlsx-Sheet1-Necroptosis
Genes (177): ADPRS AIFM1 ALOX15 ARHGEF2 BAX BCL2 BID BIRC2 BIRC3 BOK CAMK2A CAMK2B CAMK2D CAMK2G CAPN1 CAPN2 CASP1 CASP6 CASP8 CAV1 CFLAR CHMP1A CHMP1B CHMP2A CHMP2B CHMP3 CHMP4A CHMP4B CHMP4C CHMP5 CHMP6 CHMP7 CYBB CYLD DNM1L EIF2AK2 FADD FAF1 FAS FASLG FTH1 FTL FZD9 GLUD1 GLUD2 GLUL H2AB1 H2AB2 H2AB3 H2AC1 H2AC11 H2AC12 H2AC13 H2AC14 H2AC15 H2AC16 H2AC17 H2AC18 H2AC19 H2AC20 H2AC21 H2AC25 H2AC4 H2AC6 H2AC7 H2AC8 H2AJ H2AL3 H2AX H2AZ1 H2AZ2 HMGB1 HSP90AA1 HSP90AB1 IFNA1 IFNA10 IFNA13 IFNA14 IFNA16 IFNA17 IFNA2 IFNA21 IFNA4 IFNA5 IFNA6 IFNA7 IFNA8 IFNAR1 IFNAR2 IFNB1 IFNG IFNGR1 IFNGR2 IL1A IL1B IL33 IPMK IRF9 ITCH ITPK1 JAK1 JAK2 JAK3 JMJD7-PLA2G4B MACROH2A1 MACROH2A2 MAPK10 MAPK8 MAPK9 MLKL MUTYH NLRP3 NLRP6 OGT PARP1 PELI1 PGAM5 PLA2G4A PLA2G4B PLA2G4C PLA2G4D PLA2G4E PLA2G4F PPIA PPID PPIF PRKN PYCARD PYGB PYGL PYGM RBCK1 RIPK1 RIPK3 RNF103-CHMP3 RNF31 SHARPIN SLC25A31 SLC25A4 SLC25A5 SLC25A6 SMPD1 SPATA2 SPATA2L SQSTM1 STAT1 STAT2 STAT3 STAT4 STAT5A STAT5B STAT6 TICAM1 TICAM2 TLR3 TLR4 TNF TNFAIP3 TNFRSF10A TNFRSF10B TNFRSF1A TNFSF10 TP53 TRADD TRAF2 TRAF5 TRPM7 TYK2 USP21 VDAC1 VDAC2 VDAC3 VPS4A VPS4B XIAP YBX3 ZBP1

Column: Table1.xlsx-Sheet1-NETotic_cell_death
Genes (80): ADA2 AKT1 AKT2 ALPL ATG7 BST1 CAMP CD93 CEACAM3 CLEC6A CPPED1 CREB5 CRISPLD2 CSF3 CSF3R CTSG CXCL8 CXCR1 CXCR2 CYBB CYP4F3 DNASE1 DYSF ELANE ENTPD4 F3 FCAR FCGR3B FPR1 FPR2 G0S2 HMGB1 HPSE IL17A IL1B IL6 IRAK4 ITGAM ITGB2 KCNJ15 KCNN3 LGALS3 LILRB2 MAPK1 MAPK3 MDK MGAM MIA MIF MME MMP1 MMP9 MPO MTOR NLRP3 PADI4 PDE4B PIK3CA PRTN3 PTAFR RIPK1 RIPK3 S100A11 S100A12 SELP SELPLG SIGLEC14 SIGLEC5 SLC22A4 SLC25A37 SLC44A2 SLC8A1 TECPR2 TLR2 TLR4 TLR7 TLR8 TNF TNFRSF10C VWF

Column: Table1.xlsx-Sheet1-Parthanatos
Genes (19): ADPRS AIFM1 AIMP2 CAST CYBB GPX4 HK1 HSPA1A MAPK8 MIF NAMPT NAT10 NCF1 OGG1 PARP1 RIPK1 RNF146 SIRT1 SQSTM1

Column: Table1.xlsx-Sheet1-Paraptosis7
Genes (5): GDI2 PSMD14 TNFRSF19 USP10 VCP

Column: Table1.xlsx-Sheet1-Pyroptosis
Genes (69): AIM2 APIP BAK1 BAX CASP1 CASP3 CASP4 CASP5 CASP6 CASP8 CASP9 CHMP2A CHMP2B CHMP3 CHMP4A CHMP4B CHMP4C CHMP6 CHMP7 CYCS DHX9 DPP9 ELANE GBP1 GBP2 GBP3 GBP5 GPX4 GSDMA GSDMB GSDMC GSDMD GSDME GZMA GZMB HMGB1 IFI27 IL18 IL1A IL1B IL6 IRF1 IRF2 MAP3K20 MEFV NAIP NINJ1 NLRC4 NLRP1 NLRP2 NLRP3 NLRP6 NLRP7 NLRP9 NOD1 NOD2 PJVK PLCG1 PRKACA PYCARD SCAF11 TIRAP TNF TP53 TP63 TREM2 TRIM21 ZBP1 ZEB2

Column: Table2.docx-1-gene
Genes (80): AADAC ADRA1A AGT ANGPTL4 ANGPTL7 AR ATP6V1G2 BBC3 BGN CAV1 CCNA1 CDO1 CNR1 COX7A1 CPEB1 CTSF CTSG CXCL12 CYSLTR1 DCN DUSP1 DYNC1I1 ELANE EML1 EPM2A EZH2 F2R FABP4 FBLN1 FGF10 FNDC5 GABARAPL1 GADD45B GPX3 GRIA3 GRID2 HBB HSPB8 IGFBP6 INHBA KCNN3 KIT MAGEA3 MAP1LC3C MAP6 MAPK10 MID2 MRGPRX2 MTTP MTUS2 MYB NOX4 NR4A3 NRG2 NRG3 NTN1 PDGFRB PDK4 PER1 PIM1 PLIN4 PLPPR4 PRKAA2 PTGIS PYGM RBM24 RNASE1 SCG2 SERPINE1 SFRP1 SNCA SOCS2 SRPX SYNPO2 TIMP1 TSC22D3 TUBB2A TUBB4A TUBB6 ZFP36

Column: Table2.docx-2-gene
Genes (74): ADGRE2 AKR1C2 AR ATP6V1G2 BGN BRCA1 BRCA2 CAV1 CDC25A CDC25B CDO1 CHEK2 COX7A1 CPEB1 CTSF CTSG DCN DUSP1 DYNC1I1 EML1 EMP1 EZH2 FANCD2 FBLN1 FIGNL1 FNDC5 GABARAPL1 GADD45B GBP5 GPER1 GSN HELLS HSPB8 IFNG IGFBP6 KIF2C LAMP3 LEF1 MAP6 MELK MID2 MYB NOX4 PARP14 PDGFRB PDK4 PINK1 PLIN4 PLPPR4 RBM24 RHOB RRM2 RUFY4 SCG2 SERPINE1 SFRP1 SLC25A4 SOX15 SRPX STAT1 STMN1 SYNPO2 TIMP1 TMEM238L TMEM74 TNFRSF10B TP53INP2 TPD52L1 TUBAL3 TUBB2A TUBB3 TUBB6 VLDLR ZNF385B

Column: Table2.docx-3-gene
Genes (59): ADGRE2 AKR1C2 BGN BRCA1 CAV1 CDC25A CDC25B CDO1 CGAS CHEK2 COX7A1 CPEB1 CTSF CYSLTR1 DUSP1 DYNC1I1 EML1 EMP1 EZH2 FNDC5 GADD45B GBP5 GSN HELLS HSPB8 IFNG IGFBP6 IL13RA2 LAMP3 MAP6 MID2 MYB NOX4 PARP14 PDGFRB PDK4 PINK1 PLIN4 RBM24 RHOB RIPK2 RRM2 RUFY4 SCG2 SLC25A4 SOX15 SRPX STAT1 SYNPO2 TMEM238L TMEM74 TNFRSF10B TPD52L1 TRIM59 TUBAL3 TUBB2A TUBB3 TUBB6 VLDLR

Column: Table2.docx-4-Hugo_Symbol
Genes (20): ARID1A CSMD1 CSMD3 DNAH5 FAT3 FAT4 FLG HMCN1 KMT2D LRP1B MUC16 OBSCN PCDH15 PCLO RYR2 SPTA1 SYNE1 TP53 TTN ZFHX4

Column: Table3.xlsx-sTable_2-Unnamed_0
Genes (237): AADAC ACER2 ADGRE2 ADRA1A ADRB2 AGT AKR1C1 AKR1C2 AKR1C3 ANGPTL4 ANGPTL7 APELA APOC1 APOE AR ASAH2 ATAD5 ATF3 ATP2A1 ATP6V0D2 ATP6V1G2 AURKA BBC3 BECN2 BGN BIRC5 BMP5 BNC1 BRCA1 BRCA2 BTG2 CAV1 CBR1 CCK CCNA1 CDC25A CDC25B CDKN1A CDKN2A CDO1 CEMIP CGAS CHEK2 CHGA CLU CNR1 COX7A1 CPEB1 CSF2 CTSF CTSG CXCL12 CXCL8 CXCR2 CYSLTR1 DAPL1 DCC DCN DDIAS DNASE2B DUOX1 DUSP1 DYNC1I1 E2F1 EGR3 ELANE EML1 EMP1 EPM2A ERFE ETV4 EYA2 EZH2 F2 F2R FABP4 FAIM2 FANCD2 FBLN1 FGF10 FGFR4 FIGNL1 FNDC5 FOS FOXF1 FOXP3 GABARAPL1 GADD45B GBP5 GDF15 GGCT GPER1 GPX3 GRIA3 GRID2 GSDMC GSN GSTM1 HBA1 HBB HELLS HLF HOXC10 HSP90AA1 HSPB8 HSPD1 IDO1 IFI6 IFNG IGF2BP3 IGFBP6 IL13RA2 IL24 INHBA ITPR1 JDP2 KCNJ15 KCNN3 KIF20A KIF2C KIT KLF2 LAMP3 LEF1 LEP LIFR LRP8 LRRK2 MAGEA3 MAGEA6 MAL MAP1LC3C MAP6 MAPK10 MAPK15 MAPT MDK ME1 MELK MET MGAM MID2 MIOX MMP1 MMP13 MMP9 MPC1 MRGPRX2 MSH2 MT1G MT3 MTTP MTUS2 MYB NGB NKX2-3 NME5 NOX1 NOX4 NR4A3 NRG2 NRG3 NTN1 NUPR1 PAK5 PARP14 PCSK9 PDGFRB PDIA2 PDK4 PER1 PIM1 PINK1 PLIN4 PLPPR4 PRKAA2 PRKCB PRKDC PRKN PSAPL1 PTGIS PYGM RBM24 RHOB RIPK2 RNASE1 RNF186 RRM2 RUFY4 S100A12 S100A8 S100A9 SCARA5 SCG2 SERPINE1 SFRP1 SLC11A1 SLC1A5 SLC25A4 SLC2A12 SLC6A14 SNCA SOCS2 SOX15 SPNS1 SRPX STAT1 STMN1 SYNPO2 TERT TFRC TGFBR3 TIMP1 TMEM238L TMEM74 TNFRSF10B TNFRSF25 TNFSF12 TOP2A TP53INP2 TPD52L1 TREM2 TRIB3 TRIM59 TRPM2 TSC22D3 TUBAL3 TUBB2A TUBB3 TUBB4A TUBB6 TXNIP VLDLR WNT4 ZFP36 ZFP69B ZNF385B
